Paper: PMC10864718
Source: Rummagene, which extracts columns of genes from supplementary tables. Genes are given as human symbols even where the study used another organism, and not in the table's order.

Column: CNR2-7-e1970.nxml-TABLE_2-Gene_symbol
Genes (55): THAP11, TST, SMAD1, ADH5, PRADC1, MAP1LC3A, TMEM51, TUBB4A, NUPR1, RAB39B, SH3GLB2, HSPBAP1, RHOD, HARBI1, RBP7, DDX39A, HUS1, PRPF8, ELP1, ZDBF2, CCDC120, G6PD, ECM1, PSMD12, TATDN1, RAP2B, RAB14, IMP3, ARID4A, YES1, SCEL, KIF18A, FHIT, EPAS1, SPINK2, ERN1, CXXC1, NRGN, MRI1, CENPT, CTAGE1, RANBP10, MED12, PIP5KL1, MYH9, KCTD2, CCDC9, ISY1, SKIC8, WWP1, DERL2, SEC61A1, SERGEF, RPS4Y1, CCDC91

Column: CNR2-7-e1970.nxml-TABLE_2-Gene_symbol_1
Genes (54): PARP3, HEY1, FOXRED1, TRAF5, CDC42EP2, ATP6V0A1, FAM110A, TMEM214, RYR2, MACROD1, NKAPD1, CTSD, TNRC6B, NANOS1, DIS3, ADGRL1, MRPL57, DUSP10, DHX58, INTS7, SIL1, ZNF32, GP9, SNN, YTHDF2, CHMP7, DDX59, ANKRD9, TTC8, POP5, RBM7, PDK1, THAP8, NFYB, TIPRL, COPZ1, NTRK1, GRINA, IRF1, IL22RA1, MAGEA4, FIZ1, TUBA3D, QPCT, LYSMD3, OLAH, GADD45A, HSPBP1, BTBD1, TNIP1, SGK3, SIK1, ALDH1L2, SPOPL

Column: CNR2-7-e1970.nxml-TABLE_3-Gene_symbol
Genes (41): ECE2, THAP2, CDAN1, MRFAP1, CTNNBL1, MARCHF8, IDI1, VMO1, DSTN, SNUPN, FBXO34, RNF141, AGK, SMUG1, ZBTB48, SEC23A, CLSTN3, TMEM54, TCEAL4, IL21R, NCAPH2, PGAP4, RAB27A, ZC3H12A, CEP85, PMVK, GTPBP6, VAMP7, HLTF, SYN1, MAPK7, NDC80, TUBAL3, TCF15, B3GNT3, SLC12A7, TGIF2, EDEM3, MRPL42, PRDX5, UBE3A

Column: CNR2-7-e1970.nxml-TABLE_3-Gene_symbol_1
Genes (39): SNUPN, TSPAN5, FAM9B, NAP1L1, SYNJ2BP, ARHGAP35, SEPTIN6, DPAGT1, SSRP1, ZBTB25, NTHL1, STK17A, ZC3H13, CLDN3, ECH1, TXNDC17, TSC22D4, RPS15, RNF19B, LRRC37B, IDH3B, PBX2, ZC3H7B, WDR7, PKIA, ZNF71, SMOC1, MARCHF8, LMNB2, ZFYVE19, SELENOM, TGFBR3, FBH1, SCD, RPRML, CEP85, PES1, RP2, HOXB3
